Paper: PMC8261504 (part 31 of 183)
Source: Rummagene, which extracts columns of genes from supplementary tables. Genes are given as human symbols even where the study used another organism, and not in the table's order.

Column: ADVS-8-2101458-s013.xlsx-S_Table_8_3_GSE21032-Unnamed_48
Caption: Supporting Table 8.3  Click here for additional data file
Genes (1744): AAAS, AADAC, AASS, ABCA1, ABCA13, ABCB8, ABHD2, ACAA2, ACAT1, ACLY, ACMSD, ACOT12, ACOT7, ACP2, ACSL1, ACTA1, ACTL6A, ACTN1, ACTR3, ADA, ADAM10, ADAM12, ADAM15, ADAM8, ADAMTS7, ADCK1, ADD3, ADGRB2, ADGRE2, ADGRG6, ADH6, ADIPOR2, ADM, ADORA2B, ADPRM, ADRB2, AGAP3, AGPS, AGR2, AIMP1, AK1, AK3, AKAP13, AKAP3, AKR1B1, AKR1C3, AKT2, ALAD, ALDH1B1, ALDH2, ALDH3A1, ALDH6A1, ALDH9A1, ALG5, ALPI, AMMECR1, AMOTL2, ANGPTL4, ANK1, ANKH, ANKIB1, ANKRD7, ANKS1B, ANLN, ANP32E, ANXA1, ANXA3, ANXA4, ANXA8L1, APAF1, APC, APCDD1, APCS, APLP1, APOBEC3G, APPL2, ARF1, ARHGAP1, ARHGAP24, ARHGAP26, ARHGAP29, ARHGAP44, ARHGAP45, ARHGAP9, ARHGEF2, ARHGEF6, ARID3B, ARL4C, ARL6IP6, ARNT2, ARPC1B, ARPC5L, ARPP21, ARRB2, ARRDC4, ART5, ARVCF, ASAH2, ASAP1, ASAP3, ASIC2, ASTN2, ATM, ATOH8, ATP11A, ATP2A3, ATP2B1, ATP5F1A, ATP5F1B, ATP5MC1, ATP6AP1, ATP6V0A1, ATP6V0E2, ATP6V1D, ATP6V1E1, ATP6V1G2, ATRN, ATRX, AURKA, AURKB, AUTS2, AXIN2, B3GALNT1, B4GALT6, BAD, BAG6, BAIAP2, BAMBI, BAP1, BASP1, BAX, BAZ2B, BCAN, BCAR3, BCAT1, BCAT2, BCL2, BCL2L1, BCL3, BCL6, BDKRB1, BDNF, BGLAP, BGN, BHLHE40, BID, BIRC2, BLVRB, BMI1, BMP1, BMP2, BMP2K, BMP8B, BMPER, BMPR2, BNC2, BNIP3L, BPTF, BRCA1, BRCA2, BRD2, BRD8, BSPRY, BTG1, BTG2, BUB1, BUB1B, C17orf58, C1QB, C2CD3, C3orf52, C5AR1, CA7, CA8, CABLES1, CACNA1E, CACNA1G, CACNA1H, CAD, CADPS, CALB2, CALCA, CALCOCO1, CALM1, CALML3, CAMK2D, CAMK2G, CAMP, CANX, CAPG, CAPN1, CAPN9, CARF, CARMIL3, CASK, CASP1, CASP2, CASP4, CAVIN2, CBL, CBLB, CBX3, CBX5, CCDC170, CCDC185, CCDC85B, CCDC97, CCL11, CCL16, CCL17, CCL19, CCL2, CCL27, CCN1, CCN2, CCNB1, CCNB2, CCNC, CCND1, CCNI, CCR3, CCT3, CCT5, CD22, CD24, CD247, CD33, CD36, CD38, CD44, CD46, CD53, CD58, CD59, CD74, CD99, CDC25B, CDC37L1, CDC42, CDC42EP2, CDC45, CDC73, CDCA5, CDCA8, CDH1, CDH6, CDK1, CDK16, CDK7, CDK8, CDKAL1, CDKL3, CDKN1A, CDKN2A, CDKN2B, CDKN2C, CDKN3, CEACAM7, CEBPD, CEBPZ, CELF2, CENPA, CENPF, CENPL, CENPP, CENPU, CENPV, CEP170B, CEP43, CERK, CES4A, CETN2, CFH, CFHR1, CFTR, CGN, CHAC2, CHAF1A, CHD8, CHLSN, CHRNA4, CHST1, CHST11, CHST8, CHSY1, CIAO1, CIB1, CIZ1, CKS1B, CLDN10, CLDN19, CLDN3, CLDN7, CLDND2, CLEC18C, CLEC4D, CLGN, CLIC4, CLINT1, CLIP3, CLMP, CLOCK, CLU, CMBL, CMC2, CMPK2, CMTM3, CMTM6, CNOT1, CNOT10, CNPY3, CNTROB, COBL, COL10A1, COL1A2, COL2A1, COL4A3, COL4A5, COL5A3, COL6A3, COLGALT2, COMMD3, COPA, COPS3, COX5B, CP, CPE, CPNE3, CPQ, CPSF2, CPT1A, CREB1, CREB3L4, CREBBP, CRISPLD2, CRKL, CRLF1, CROT, CRYBB3, CRYZ, CSF1, CSF1R, CSF2, CSF2RA, CSF3R, CSNK2A1, CSNK2A2, CSNK2B, CSRP2, CSTA, CTBP1, CTC1, CTPS1, CTSA, CTSB, CTSD, CTSO, CTSZ, CUL1, CUL4B, CX3CR1, CXADR, CXCL1, CXCL10, CXCL11, CXCL12, CXCL2, CXCL8, CXCR5, CYB561D2, CYBB, CYC1, CYCS, CYFIP2, CYP11A1, CYP1A1, CYP1A2, CYP27A1, CYP2E1, CYP2J2, CYP39A1, CYP4V2, CYRIA, CYSTM1, CYTH2, DAD1, DAG1, DAP, DBF4, DBX1, DCAF8, DCTD, DCTN5, DDIT3, DDR1, DDX1, DDX18, DECR2, DEDD, DEFB135, DEFB4A, DEGS2, DENND3, DEPDC1, DGAT1, DHCR7, DHPS, DHRS3, DHTKD1, DIDO1, DIMT1, DIPK1A, DKC1, DKK1, DKK3, DLL4, DLX1, DMD, DNAJA1, DNAJB1, DNAJB4, DNAJC1, DNAJC10, DNAJC12, DNASE2B, DNER, DNTT, DPAGT1, DPP7, DRAM1, DRD3, DSC1, DSEL, DSN1, DST, DTL, DTNA, DUSP1, DUSP2, DUSP3, DUSP5, DUSP6, DYNC2LI1, DYNLT1, E2F1, E2F3, ECI1, ECM2, ECT2, EED, EEF1A2, EFEMP1, EFNA1, EFNB2, EGF, EGFR, EGR1, EGR3, EHD1, EIF1AX, EIF2AK2, EIF3E, EIF3K, EIF4A2, EIF4A3, EIF4E3, EIF4H, EIF6, ELAPOR1, ELF1, ELF4, ELK4, ELOC, ELOVL4, ELOVL6, ELP4, ENPEP, EPAS1, EPB41, EPCAM, EPHX2, EPHX3, EPOR, ERCC2, ERCC6, ERG, ETFRF1, ETHE1, ETS2, EVI2A, EXO1, EXOC1, EXOSC5, EXT2, F10, F2, F2R, F2RL1, F2RL2, F5, F8, FAM131A, FAM217A, FAM50A, FAM81A, FANCA, FANCL, FARS2, FARSA, FAS, FASN, FBXO4, FCER1G, FCER2, FCGR1A, FCMR, FCN3, FEN1, FGF20, FGFR2, FGFR4, FGL1, FHOD1, FHOD3, FICD, FKBP9, FLI1, FLNA, FLOT1, FLT3, FMO2, FNBP4, FNDC3B, FNDC5, FOCAD, FOS, FOSB, FOXA1, FOXM1, FOXO1, FPR3, FRMD3, FSIP1, FST, FTL, FURIN, FUS, FUT8, FZD1, FZD6, G0S2, G3BP2, GAB1, GABBR2, GABRA3, GADD45A, GAL, GALNT11, GALNT7, GANAB, GAS1, GAS2, GBP1, GBP2, GBP4, GBP5, GC, GCH1, GCHFR, GCNT1, GDF15, GDF9, GFUS, GGA2, GGH, GGT5, GIMAP5, GIP, GJB2, GLB1, GLCCI1, GLO1, GLRX, GLRX3, GLUD1, GM2A, GMFG, GMPPA, GNA11, GNAI1, GNAQ, GNAS, GNB5, GNG12, GNG13, GNG2, GNG4, GNRH1, GOLGA4, GOLPH3, GOLPH3L, GOLT1B, GPATCH8, GPCPD1, GPR18, GPR83, GPSM3, GPX1, GRAMD2B, GRAP2, GRB14, GRB2, GREB1, GRK1, GRK3, GRK5, GRN, GRP, GRPEL1, GSK3A, GSK3B, GSTM3, GSTM4, GSTM5, GTF2F1, GTF2I, GTF3C3, GTSE1, GTSF1, GUCY1A1, GUSB, GXYLT2, H1-2, H2AC7, H2AC8, H2AZ2, H2BC13, H2BC3, H3-3A, H3-3B, H3-4, H3C10, H3C4, H4C11, H4C2, HAND1, HBA1, HBB, HBEGF, HCAR3, HCFC1R1, HCK, HDAC3, HDAC4, HDGF, HEBP2, HES5, HEXB, HGF, HGSNAT, HHEX, HINT2, HIP1R, HIPK2, HLA-DPB1, HLA-DRB1, HLA-DRB4, HLA-DRB5, HLA-E, HMCES, HMG20B, HMGA1, HMGB1, HMGB2, HMGCS1, HMGCS2, HMMR, HMOX1, HNRNPA0, HNRNPF, HNRNPH2, HNRNPH3, HOMER1, HOXA1, HOXA10, HOXA11, HOXB8, HOXD1, HOXD12, HOXD8, HS3ST3B1, HSD17B10, HSD17B6, HSDL2, HSF2BP, HSF5, HSP90AA1, HSPA13, HSPA4, HSPA5, HSPA8, HSPH1, IARS1, ICAM1, ID1, ID4, IDH1, IDH3A, IER2, IER3, IFI30, IFI44, IFIT1, IFIT3, IFIT5, IFITM3, IFNA8, IFT27, IFT38, IGDCC4, IGF1, IGF2, IGF2BP2, IGFBP1, IGFBP5, IGFBP7, IKBKG, IKZF1, IL11, IL13RA1, IL1A, IL1B, IL1R1, IL1R2, IL2, IL2RA, IL3, IL4R, IL6, IL7R, IMPA1, INPP5K, INS, INTS6, IPPK, IQGAP2, IRAK2, IRF2, IRF5, IRF7, IRX2, IRX3, IRX5, ISG20, ISLR, ISLR2, ITFG2, ITGA3, ITGA6, ITGAE, ITGAV, ITGB1BP1, ITGB6, ITIH2, ITM2C, ITPR1, JAG1, JAK3, JAM3, JARID2, JUN, JUND, KAT2B, KATNIP, KCNA3, KCNAB2, KCNB1, KCNC4, KCNF1, KCNH3, KCNJ3, KCNMB4, KCNN4, KCNQ3, KCNQ4, KCNS1, KCTD12, KDR, KHK, KIAA0040, KIDINS220, KIF18B, KIF1C, KIF3C, KISS1, KITLG, KLF5, KLF6, KLK4, KLK6, KLKB1, KLRB1, KLRD1, KLRK1, KPNA3, KPNB1, KRAS, KRIT1, KRT1, KRT10, KRT14, KRT8, KYAT1, L1CAM, LAMA5, LAMC2, LBR, LCK, LCN10, LCN2, LDB2, LDHC, LEFTY1, LENG8, LGALS2, LGALS3, LGR5, LHX9, LIF, LIFR, LIG1, LIG4, LIMCH1, LIN37, LIPA, LMNA, LMNB1, LMO1, LMOD2, LOXL1, LPIN1, LPL, LPO, LPXN, LRIF1, LRIG1, LRP1, LRP8, LRPPRC, LRRC27, LRRC39, LRRC41, LRRC8D, LRRK1, LRRN3, LSG1, LSM10, LSP1, LSS, LTA4H, LTBP2, LUM, LY6E, LY75, LY86, LYPLA1, LYPLAL1, MAF, MAGEA6, MAGOHB, MAGT1, MAP2K2, MAP2K6, MAP2K7, MAP3K20, MAP4, MAP4K1, MAP4K2, MAP7D2, MAPK1, MAPK11, MAPK12, MAPK14, MAPK3, MAPK7, MAPK8, MAPK8IP1, MAPT, MARCKSL1, MARK1, MASP1, MAT1A, MAU2, MAVS, MB, MB21D2, MBNL1, MC3R, MCAM, MCCC2, MCM10, MCM2, MCM3, MCM4, MCM5, MCM7, MDM2, MDM4, MEIS1, MELK, MERTK, MEST, METRN, MFN2, MIB1, MIF, MIMS2, MIS12, MLPH, MMD, MMP1, MMP10, MNAT1, MPHOSPH9, MPST, MPV17L2, MPZL2, MRC1, MRM2, MRPL13, MRPL34, MRPL46, MRPS28, MS4A2, MSRB1, MSRB3, MT-CO2, MT1A, MTFR1, MTMR4, MTOR, MTSS1, MTUS1, MUC1, MUC4, MXD1, MXD4, MXI1, MYBBP1A, MYBL1, MYBL2, MYBPH, MYC, MYDGF, MYH14, MYH2, MYL2, MYL6B, MYLK, MYOD1, MYT1L, N4BP1, N4BP2L2, NAA15, NAB2, NAIP, NALCN, NAPG, NAT1, NBN, NCAM2, NCF4, NCK2, NCOA6, NDEL1, NDN, NDUFA1, NDUFA8, NDUFAB1, NDUFB1, NDUFS3, NECAB3, NECTIN1, NECTIN3, NEDD4, NEK1, NEK2, NEK7, NELFE, NEMF, NENF, NF1, NFE2L2, NFIC, NFIL3, NFKB1, NFKB2, NFKBIA, NFKBIB, NFYA, NFYC, NGEF, NGLY1, NID1, NID2, NINJ2, NIT1, NKD1, NKRF, NLK, NLRC5, NME4, NNMT, NOD2, NOL10, NOL3, NOL4L, NOLC1, NOX4, NPEPL1, NPEPPS, NPM1, NPTX1, NR3C1, NR4A1, NRAS, NRG1, NRP1, NRP2, NSD2, NSDHL, NTN1, NTRK3, NUAK1, NUCB2, NUP107, NUP210, NUP37, NUP62, NXN, NXPH4, OAS1, OASL, OAT, OCLN, OLFM1, OLFM4, OR10J5, OR4C6, OR4N2, ORC6, ORM2, OSGEPL1, OSMR, OSTM1, OTX1, P4HA2, PABPC4, PABPN1, PACC1, PACS1, PALLD, PAM, PAM16, PANK2, PAPSS2, PATJ, PATL2, PAWR, PAX8, PC, PCDH17, PCDHGB5, PCDHGB7, PCIF1, PCLAF, PCNA, PCNT, PCOLCE, PCSK5, PDCD6, PDCL, PDE1B, PDE3A, PDE3B, PDE4C, PDE4D, PDE6H, PDGFA, PDGFD, PDK1, PDK4, PDPN, PDSS1, PDX1, PEG10, PER2, PEX3, PEX5, PEX7, PFAS, PFKM, PFKP, PGAP6, PGLS, PGM3, PGS1, PHACTR2, PHF11, PHKB, PHKG2, PHLPP1, PHYH, PHYHD1, PIAS1, PICALM, PIGQ, PIK3CB, PIK3R1, PIK3R3, PIK3R5, PIP, PIP5K1A, PIP5K1C, PIPOX, PITPNC1, PKIA, PKLR, PKMYT1, PLA1A, PLA2G1B, PLA2G2F, PLA2G4A, PLA2G7, PLAAT4, PLAAT5, PLAT, PLAU, PLAUR, PLCB4, PLCG1, PLCG2, PLCH1, PLEC, PLEKHA4, PLEKHB2, PLEKHG3, PLEKHM2, PLOD2, PLP2, PLXNC1, PMM1, PNP, PNPT1, POFUT2, POLD2, POLE2, POLR2D, POLR2F, POLR2J, POLR2K, POLR3D, POLR3F, POM121, PON1, POP1, POP5, POU1F1, POU4F1, PPARGC1A, PPDPF, PPFIA1, PPFIBP2, PPID, PPM1L, PPP1R12A, PPP1R15A, PPP1R15B, PPP1R16B, PPP1R1B, PPP2R1A, PPP2R1B, PPP2R5A, PPP2R5E, PPP3CB, PRB1, PRDM2, PRDX1, PRDX4, PRIM2, PRKAA2, PRKAB1, PRKAB2, PRKACA, PRKACB, PRKAR2B, PRKCA, PRKCI, PRKD3, PRMT5, PROCR, PRODH2, PRR3, PRRG2, PRSS23, PRSS50, PRTN3, PSEN1, PSMA2, PSMA5, PSMA6, PSMA7, PSMB1, PSMB4, PSMB6, PSMB7, PSMB9, PSMC2, PSMC4, PSMC5, PSMD10, PSMD11, PSMD12, PSMD13, PSMD2, PSMD3, PSMD5, PSMD7, PSMD8, PSMD9, PSME1, PSME2, PTCH1, PTEN, PTGER1, PTGER3, PTGER4, PTGES, PTGES3, PTGIS, PTK2, PTK2B, PTMA, PTPA, PTPN6, PTPN7, PTPRM, PTPRZ1, PTTG1, PUM2, PVALB, PXK, PXN, QPCT, QPRT, R3HDM1, RAB11A, RAB11FIP1, RAB14, RAB25, RAB29, RAB34, RAB6B, RABEP1, RABGAP1L, RAC1, RACGAP1, RAD51, RAD54L, RADX, RALB, RALBP1, RAMP1, RAMP2, RAMP3, RAP1GAP, RAP1GDS1, RAP2C, RAPGEF1, RAPGEF3, RASA1, RB1, RBBP6, RBBP8, RBFOX2, RBL1, RBM8A, RBPMS, RBX1, RCC1, RCN1, RCOR3, RDH12, RECQL, RELA, RERE, REV1, RFC2, RFC4, RFC5, RFLNB, RGS1, RGS12, RGS14, RGS5, RHOB, RHOC, RHOQ, RIC8A, RICTOR, RIPK4, RNASE1, RNASE4, RNF11, RNF126, RNF182, RNF213, RNF4, RNGTT, ROR1, RPA2, RPAP2, RPF2, RPIA, RPL17, RPL18, RPL18A, RPL21, RPL22, RPL26L1, RPL3, RPL37, RPL7A, RPL9, RPN2, RPS10, RPS17, RPS25, RPS27A, RPS4X, RPS4Y1, RPS5, RPS6, RPS6KC1, RPS7, RRM1, RRM2, RSBN1, RSF1, RSL1D1, RTL5, RTN4, RUVBL2, RYBP, S100A11, S100A13, S100A16, S100A3, S100A6, S100A9, S100B, S100P, S1PR5, SAMD4A, SAP18, SAP30, SAR1A, SAT1, SATB1, SATB2, SBSPON, SCAMP3, SCAND1, SCARF2, SCEL, SCRIB, SCYL3, SDC4, SDF2L1, SDHAF3, SEC14L2, SEC14L4, SEC31A, SEC31B, SEC62, SECTM1, SELENBP1, SELENOP, SELPLG, SEMA3B, SEMA3C, SEMA4F, SEMA6B, SEMG1, SENP6, SERF2, SERINC1, SERPINB2, SERPIND1, SERPINE1, SERPINE2, SESTD1, SETD2, SF3A3, SFMBT2, SFN, SFRP1, SFRP2, SFRP4, SGCE, SGK1, SH2D3C, SHC2, SHC3, SHFL, SIDT2, SIN3B, SIT1, SIX3, SKA2, SLA, SLAMF1, SLAMF6, SLC10A3, SLC15A1, SLC15A3, SLC16A1, SLC17A7, SLC1A5, SLC22A5, SLC23A2, SLC24A3, SLC25A12, SLC25A17, SLC25A20, SLC25A23, SLC25A24, SLC25A31, SLC25A36, SLC25A37, SLC25A4, SLC25A6, SLC26A2, SLC26A3, SLC26A9, SLC2A14, SLC2A3, SLC32A1, SLC35C1, SLC35D2, SLC35F2, SLC37A4, SLC38A7, SLC39A10, SLC39A6, SLC3A2, SLC41A2, SLC44A2, SLC44A3, SLC4A1, SLC50A1, SLC7A6, SLCO3A1, SLIT3, SLITRK2, SLK, SLPI, SMAP1, SMARCA2, SMARCC1, SMARCE1, SMC1A, SMCR8, SMG1, SMG6, SMIM13, SMPDL3A, SMS, SMTNL2, SNAI2, SNRNP70, SNRPA1, SNRPB, SNRPF, SNRPG, SNX2, SOAT1, SOCS5, SOCS6, SOCS7, SOD2, SORD, SOS1, SOWAHC, SOX10, SOX4, SOX8, SOX9, SP1, SP110, SP3, SPAG16, SPCS1, SPDEF, SPEF1, SPG21, SPIB, SPOCK2, SPP1, SPR, SPRR2A, SPRR2G, SPRY1, SPTBN1, SPTBN4, SQLE, SRCAP, SRGN, SRPRA, SRSF11, SRSF4, SRSF5, SSB, SSBP3, SSTR2, ST6GAL1, STARD10, STARD5, STAT1, STAT4, STAT5B, STIM1, STK36, STK38L, STK39, STOM, STOX2, STRA6, STX11, STX3, SULF1, SUOX, SUPT16H, SUPV3L1, SURF2, SURF6, SUZ12, SYNGR1, SYNJ1, SYP, TACR3, TAF1, TAF15, TAF1D, TAF4B, TAL1, TAOK1, TARDBP, TBC1D1, TBC1D32, TBC1D9, TBCB, TBCE, TBL1XR1, TBP, TBX2, TBX21, TBX5, TBXA2R, TCF20, TDG, TEKTIP1, TENT2, TENT4A, TENT5A, TENT5C, TERF1, TESC, TESPA1, TFAP2A, TFPI, TFR2, TGFA, TGFB1, TGM2, TH, THAP2, THBS1, THBS3, THBS4, THOC3, TIAM1, TIGAR, TIMELESS, TIMP2, TIMP3, TIPIN, TJP1, TK1, TK2, TM7SF2, TMA7, TMBIM4, TMEM107, TMEM123, TMEM176B, TMEM205, TMEM38B, TMEM50B, TMEM52B, TMEM54, TMPO, TNFAIP2, TNFAIP3, TNFRSF17, TNFRSF1B, TNFRSF21, TNFRSF4, TNFRSF8, TNFSF10, TOB1, TOP1, TOP2A, TOP2B, TOPBP1, TOR1AIP2, TOX, TOX3, TP53, TP53I3, TP53INP1, TP53RK, TPD52, TPI1, TPM2, TPO, TPP2, TPRA1, TPX2, TRAF2, TRAF5, TRAK1, TRIM7, TRIO, TRIP12, TRMT9B, TRUB1, TSC22D2, TSPAN13, TSPAN15, TTC3, TTF2, TTK, TUBA4A, TUBB2A, TUBB4B, TUBGCP5, TULP3, TYMS, TYRO3, UBA2, UBA6, UBE2D2, UBE2G2, UBE2T, UBE2V2, UBE3B, UBR4, UCHL3, UGT1A9, UGT2B10, UGT2B15, UNG, UPF1, UPF2, UPP1, UPRT, USP1, USP18, USP46, USP47, USP7, UTP23, UVRAG, VAV2, VAV3, VCAM1, VDAC1, VEGFA, VEGFC, VNN1, VPS37D, VPS4A, VWF, WASF1, WDR89, WFDC2, WNT11, WNT5B, WWC1, WWP1, XAF1, XCR1, XIAP, XK, XPO1, XRCC1, YIPF1, YPEL5, YWHAB, YWHAE, YWHAQ, YWHAZ, ZAP70, ZBED4, ZBTB10, ZBTB16, ZBTB17, ZBTB35, ZBTB38, ZBTB43, ZC3H14, ZC3HC1, ZCCHC10, ZCCHC3, ZDHHC11, ZEB2, ZFAND6, ZFYVE27, ZKSCAN1, ZMYM2, ZMYND11, ZNF124, ZNF160, ZNF221, ZNF222, ZNF24, ZNF267, ZNF415, ZNF467, ZNF560, ZNF608, ZNF623, ZPBP

Column: ADVS-8-2101458-s013.xlsx-S_Table_8_3_GSE21032-Unnamed_49
Caption: Supporting Table 8.3  Click here for additional data file
Genes (1731): AASS, ABCA7, ABCA9, ABCC11, ABCC5, ABCC9, ABCD2, ABCD3, ABCG1, ABCG2, ABHD14A, ABI2, ACAA1, ACACA, ACAP2, ACER1, ACER3, ACOT2, ACOT8, ACOX2, ACP2, ACSL1, ACSL3, ACTA1, ACTA2, ACTL6B, ACTN4, ACTR1A, ACVR1, ACVR2A, ADA, ADAM12, ADAMTS6, ADAMTS8, ADAMTSL2, ADCK2, ADCY3, ADCY9, ADIRF, ADM, ADORA3, ADPRM, ADRA2A, ADSS1, AFF3, AGT, AHI1, AHSA1, AIM2, AK3, AKAP1, AKAP12, AKAP9, AKR1A1, AKR1C1, AKR1C3, AKT3, ALAD, ALAS2, ALDH1A3, ALDH3A2, ALDOB, ALK, AMD1, AMER1, AMFR, AMOT, ANGPT2, ANK1, ANK2, ANKRD40, ANKRD6, ANLN, ANTXR1, ANTXR2, ANXA2, ANXA6, ANXA8, ANXA9, AP2A1, AP3S1, APAF1, APLP2, APOA1, APOBEC3B, APOBEC3G, APOL3, AQP3, ARAF, ARAP2, AREG, ARF3, ARF6, ARFGEF1, ARG1, ARHGAP1, ARHGAP8, ARHGDIA, ARHGDIB, ARHGEF2, ARHGEF39, ARID5B, ARL2, ARL4A, ARPC4, ARR3, ASCC2, ASCC3, ASMTL, ASNS, ASPM, ASXL1, ATF2, ATF3, ATG16L1, ATG9A, ATP10B, ATP1B1, ATP1B2, ATP2A3, ATP2B2, ATP2C2, ATP5F1D, ATP5MC1, ATP5MG, ATP5PB, ATP5PD, ATP5PO, ATP6V0A1, ATP6V1H, AUH, AURKB, AVPR1A, AXIN2, B3GALNT1, B4GALT2, BAD, BAG5, BAIAP2, BAMBI, BASP1, BAX, BAZ1A, BCAT1, BCKDHA, BCL10, BCL2, BCL2L1, BCL6, BCO2, BDNF, BEND5, BEST2, BEX1, BHMT, BICD1, BIK, BIRC2, BIRC3, BIRC5, BIRC7, BLM, BLVRA, BMAL2, BMP7, BNIP3, BNIPL, BOP1, BPNT2, BRAF, BRCA1, BRCA2, BSG, BSN, BSPRY, BSX, BTAF1, BTRC, BUB1, BUB1B, BZW2, C1GALT1, C1orf54, C4BPB, C7, C8B, C9orf85, CA2, CA5A, CA5B, CA9, CACNA1D, CACNG2, CADM4, CADPS, CALCOCO1, CALCOCO2, CALM1, CALM2, CALML3, CAMK2D, CAMK2G, CAMK2N1, CAMKMT, CAP2, CAPN2, CAPNS1, CAPRIN1, CAPZA1, CARD10, CARD9, CARM1, CARMIL3, CARS1, CASP1, CASP8, CASZ1, CAV2, CBR3, CBR4, CBX1, CCBE1, CCDC110, CCDC34, CCDC77, CCDC88A, CCL1, CCL16, CCL17, CCL18, CCL19, CCL2, CCL20, CCL21, CCL5, CCN1, CCN2, CCNB1, CCNB2, CCND1, CCND3, CCNE1, CCNH, CCR10, CCR2, CCR7, CCRL2, CCT3, CCT6B, CCT8, CD22, CD226, CD36, CD40LG, CD47, CD53, CD55, CD5L, CD69, CD72, CD81, CD96, CDC20, CDC25A, CDC42, CDC42BPG, CDC42EP2, CDC42EP3, CDC45, CDC50A, CDH1, CDH11, CDH19, CDH5, CDK1, CDK19, CDK2, CDK5RAP3, CDKL2, CDKN1B, CDKN2A, CDKN3, CDR2L, CDT1, CDX1, CEACAM1, CEBPA, CEBPB, CEBPD, CELSR2, CENPU, CEP152, CEP72, CES2, CFAP184, CFAP70, CFD, CFL2, CH25H, CHCHD5, CHEK1, CHI3L1, CHML, CHST11, CIRSR, CISD1, CITED2, CKAP2, CKAP5, CKMT2, CKS1B, CLASP1, CLCA4, CLDN17, CLDN18, CLEC19A, CLIC4, CLK4, CLMN, CLN6, CLP1, CLSTN1, CLU, CMPK2, CMTM6, CNR1, COCH, COL15A1, COL18A1, COL1A1, COL20A1, COL24A1, COL27A1, COL2A1, COL3A1, COL4A2, COL4A4, COL4A6, COL5A1, COL6A1, COL6A3, COL8A1, COL9A1, COLEC10, COMMD4, COPS5, COQ3, COTL1, COX4I1, COX5B, COX6A1, CPS1, CPZ, CRADD, CRK, CRTAM, CRX, CRY1, CRYZ, CSE1L, CSF1R, CSF2, CSGALNACT1, CSK, CSNK1G1, CSNK2A1, CSNK2A2, CSNK2B, CSPG5, CTBP2, CTDSPL, CUL2, CUL5, CXCL13, CXCL8, CXCR4, CXXC5, CXorf38, CYB5A, CYB5R3, CYB5R5, CYCS, CYP11B1, CYP19A1, CYP1A2, CYP1B1, CYP27A1, CYP27B1, CYP2C18, CYP2R1, CYP3A4, CYP4F12, CYP7A1, DAP, DAPK1, DARS2, DAW1, DAZL, DBI, DBP, DCAF13, DCC, DCLK1, DCP1B, DCTN1, DCTPP1, DCUN1D1, DDX1, DDX19A, DDX54, DEF6, DEFA6, DEFB136, DEGS1, DEPTOR, DEXI, DGCR2, DGLUCY, DHFR, DHX9, DICER1, DIDO1, DIPK1A, DKK4, DLK1, DLX2, DMP1, DMRTC2, DMWD, DMXL2, DNAJA1, DNAJB9, DNAJC15, DNAJC6, DNM1, DOCK10, DOT1L, DPEP3, DPP6, DPPA4, DRAP1, DSCC1, DSE, DSG2, DST, DTL, DTNA, DTYMK, DUS2, DUSP1, DUSP4, DUSP6, DUSP7, DUSP9, DYRK1A, ECH1, ECRG4, EDEM3, EEA1, EEF1D, EFTUD2, EGFR, EGR1, EGR3, EI24, EIF2A, EIF3A, EIF3H, EIF4A1, EIF4G1, EIF4H, ELAC2, ELK1, ELL, ELL2, ELMO1, ELN, ELOVL6, EMP1, ENC1, ENPEP, ENPP1, ENPP2, EPAS1, EPHA4, EPHA5, EPHB4, EPOR, EPRS1, ERC1, ERCC1, ERCC8, EREG, ERG, ERGIC1, ERO1A, ESR1, ESRP2, ESRRG, ETNK2, ETS1, EVI2A, EVL, EXO5, EXOSC7, F10, F13A1, F2, F2RL2, F3, FABP1, FABP4, FADS1, FADS2, FAF2, FAHD2A, FAM162A, FANCA, FANCL, FAR2, FARS2, FASLG, FBH1, FBLN2, FBN1, FBP1, FBXL22, FBXO11, FBXO3, FBXO42, FCER1A, FCER1G, FCGR2B, FCMR, FCRLA, FDFT1, FDPS, FDXR, FGF7, FGFR3, FGG, FGGY, FGL2, FHL2, FKBP11, FKBP2, FKBP5, FLAD1, FLII, FLRT3, FN1, FNBP1, FOS, FOXA1, FOXD3, FOXM1, FOXO1, FOXO3, FOXO4, FSCN1, FTH1, FTL, FUCA1, FUS, FUT4, FUT8, FZD10, FZD2, FZD4, FZD6, G0S2, G6PC2, GAB1, GAB2, GABBR2, GABRA4, GABRA6, GABRP, GAD1, GAD2, GADD45A, GAK, GALNT15, GALNT17, GALNT3, GALNT6, GAN, GAPDH, GART, GAS2L1, GAS6, GATA2, GATA3, GATA5, GBP4, GBX2, GCA, GCFC2, GDI2, GDPD5, GEM, GEMIN5, GFI1B, GGA2, GINS1, GINS2, GIPR, GLB1L2, GLI1, GLUL, GMIP, GMNN, GMPPB, GMPR, GNAI3, GNAS, GNB4, GNG2, GNG5, GNPDA1, GOLM1, GOLT1A, GORASP1, GP1BA, GPAA1, GPATCH2, GPC4, GPHRB, GPI, GPLD1, GPX1, GPX4, GPX5, GRB7, GREB1, GRK3, GRK4, GRM1, GRPEL1, GSK3B, GSTT1, GSTZ1, GTF2A1, GTF2E1, GTF2F2, GTF3C1, GTPBP4, GUCA1B, GYG1, GZMA, H2AC25, H2AJ, H2AZ1, H2AZ2, H2BC13, H2BC15, H2BC21, H3-3B, H3C10, H3C3, H4C3, H4C9, HAPSTR1, HAT1, HAUS1, HAX1, HBS1L, HCN3, HDAC9, HDGF, HEG1, HERC6, HES1, HEXA, HIPK2, HK1, HK2, HLA-DMB, HLA-DQA1, HLA-DRB1, HLA-DRB4, HLA-F, HLF, HLTF, HMGB2, HMGCR, HMGCS1, HMGN2, HMGN3, HMGXB3, HMHB1, HMMR, HNRNPAB, HNRNPH1, HOXA10, HOXA11, HOXA3, HOXA7, HOXB13, HOXB4, HOXC6, HR, HRAS, HSD17B1, HSP90AA1, HSPA12B, HSPA13, HSPB1, HSPE1, HSPH1, HTATIP2, HYOU1, ICAM1, ID1, ID2, ID3, IER2, IFI35, IFI44, IFIT1, IFITM3, IFNA10, IFNA6, IFNGR1, IFRD1, IFT57, IGBP1, IGF1, IGFBP2, IGFBP3, IGFBP7, IGK, IGL, IGSF11, IK, IKBKG, IL11, IL13, IL16, IL18, IL18R1, IL1RN, IL23R, IL24, IL2RG, IL3, IL4R, IL6, IL6R, IL6ST, ILF3, IMPA1, INAVA, INHBB, INO80D, INPP5D, INSIG1, INSM1, INSR, INSRR, INTS3, INTS5, IP6K2, IQGAP1, IQGAP2, IRAG2, IRAK1, IRAK4, IRF6, IRF8, IRGM, IRX5, ISG20, ISOC1, ITCH, ITFG1, ITGA10, ITGA4, ITGAE, ITGAV, ITGAX, ITGB6, ITGB7, ITGB8, ITIH2, ITM2A, ITPR2, IVNS1ABP, JADE1, JPT1, JUN, JUNB, JUND, KARS1, KAT2A, KAT6A, KCNAB3, KCND1, KCNH6, KCNIP1, KCNJ4, KCNQ1, KCTD14, KCTD17, KDM3B, KDR, KHDRBS3, KHK, KIAA2013, KIDINS220, KIF15, KIF23, KIF4A, KIF5C, KIFAP3, KIR3DL2, KLF10, KLF2, KLF4, KLF6, KLHL14, KLK8, KLRB1, KMT5A, KPNA3, KRAS, KRT1, KRT13, KRT17, KRT19, KRT34, KRT5, KRT8, KRT81, KRTCAP3, KYNU, L1CAM, LAMC2, LAMP2, LAMP3, LAPTM4B, LBR, LCN2, LDB1, LDHA, LFNG, LGALS1, LGALS8, LGALS9, LGR5, LIAS, LIG1, LILRB3, LIMS1, LIPA, LIPH, LMNB1, LMO1, LMO2, LMO4, LONP1, LPCAT1, LPIN1, LRAT, LRCH4, LRIG1, LRP1, LRP4, LRP5, LRRC71, LRRN3, LSM14A, LSP1, LSR, LTB4R, LTBP2, LY86, LYN, LYPD1, LYSET, LZTR1, MAB21L3, MACIR, MAD1L1, MAD2L1, MADD, MAFF, MAFK, MAGED1, MAK16, MAL2, MAML3, MAN1A1, MAN1C1, MAP1A, MAP2, MAP2K1, MAP2K4, MAP2K6, MAP3K1, MAP3K14, MAP3K2, MAP4, MAP4K2, MAPK1, MAPK13, MAPK14, MAPK8, MAPK9, MAPKAP1, MAPT, MARF1, MARS2, MAT2A, MATN3, MB21D2, MBD2, MBNL1, MBNL2, MC2R, MCL1, MCM3, MCM4, MCM5, MDFIC, MDM2, MDM4, MDN1, MELK, MEOX1, MEOX2, MET, METTL1, MFAP5, MFNG, MGAT1, MGLL, MGMT, MICA, MINPP1, MIS18A, MISP, MITF, MKRN1, MLX, MLXIPL, MMP1, MMP15, MMP2, MMP3, MMP9, MN1, MNAT1, MPG, MPND, MPO, MPV17, MR1, MRPL38, MRPL43, MRPS18A, MRPS18B, MRPS22, MRTFB, MRTO4, MSANTD2, MSMO1, MSN, MT-CO3, MT1X, MT2A, MTARC2, MTHFD1, MTOR, MTSS2, MUS81, MVK, MVP, MXD1, MYB, MYC, MYCBP2, MYCN, MYF6, MYL12B, MYL4, MYLK, MYLK3, MYO1B, MYO5C, MYOG, MYORG, NAP1L1, NASP, NCAM1, NCAPH, NCK2, NCOA1, NCOA3, NCOR1, NCOR2, NDFIP2, NDP, NDRG1, NDUFA13, NDUFA9, NDUFB2, NDUFC1, NECTIN2, NEFL, NEK2, NELL2, NF2, NFATC2IP, NFATC3, NFE2L1, NFIX, NFKBIB, NFYB, NGFR, NHLH2, NICOL1, NID2, NIT1, NKG7, NKRF, NKX2-2, NKX2-5, NKX2-6, NNT, NOL3, NOL6, NOTCH4, NPC1, NPL, NR2F2, NR4A1, NRP1, NSD2, NSDHL, NSMF, NTSR2, NUCLEOLIN, NUF2, NUFIP1, NUP214, NUP37, NUP43, NUP54, NUP85, NUP88, NUPR1, NUSAP1, OAS1, OAS2, OAT, OGDH, OGFR, OLR1, OR2B11, ORC1, OTC, PABPC1, PABPC4, PAFAH1B2, PAK1, PAK2, PAK3, PALM3, PAPOLA, PARK7, PARM1, PBX3, PCBD1, PCDHB2, PCGF5, PCK2, PCLAF, PCNA, PCOLCE, PDC, PDCD5, PDE1B, PDE3B, PDE7B, PDGFA, PDGFB, PDGFC, PDGFRL, PDIA5, PDLIM4, PDPK1, PDS5B, PDSS1, PDZRN3, PEDS1-UBE2V1, PELI1, PELI3, PEMT, PEPD, PEX10, PEX2, PGF, PGR, PHACTR2, PHGDH, PHKA2, PHLDA1, PHTF2, PHYH, PICALM, PIGN, PIK3CA, PIK3CD, PIK3R1, PIK3R2, PIK3R3, PIM1, PIMREG, PIP4K2C, PKIA, PKLR, PKN1, PKN2, PLA2G12B, PLA2G1B, PLA2G2A, PLA2G6, PLA2G7, PLAAT4, PLAUR, PLCG2, PLCXD1, PLD1, PLEKHA4, PLEKHB2, PLEKHG3, PLEKHJ1, PLIN2, PLK1, PLXNB3, PMAIP1, PMCH, PMM2, PNLIP, PNP, PODXL, POLD3, POLE, POLQ, POLR2A, POLR2E, POLR2H, POMC, PON2, POPDC3, POSTN, POU4F1, PPDPF, PPFIBP1, PPFIBP2, PPIA, PPL, PPM1D, PPP1CB, PPP1R14C, PPP1R15B, PPP1R3D, PPP2CB, PPP2R1B, PPP2R2B, PPP2R5B, PPP2R5D, PPP2R5E, PPP3CA, PPP3CB, PPP6C, PPWD1, PRDX4, PRF1, PRG4, PRICKLE3, PRKAA1, PRKAA2, PRKAB1, PRKACB, PRKACG, PRKAG1, PRKAG2, PRKAR2A, PRKAR2B, PRKCH, PRKG1, PRKRIP1, PRKX, PRL, PROCR, PRPF31, PRRX1, PRUNE1, PSEN2, PSENEN, PSG1, PSMA1, PSMA2, PSMA3, PSMA4, PSMA6, PSMB1, PSMB10, PSMB2, PSMB3, PSMB4, PSMB5, PSMB8, PSMC2, PSMC5, PSMC6, PSMD10, PSMD11, PSMD12, PSMD13, PSMD14, PSMD3, PSMD4, PSMD7, PSMD8, PSMD9, PSME1, PSME2, PSME3, PSME4, PSMG1, PSRC1, PTGES, PTGS2, PTK2B, PTK7, PTMA, PTPA, PTPN1, PTPRC, PTPRE, PTPRO, PTX3, PVR, PXDC1, PXDN, QPCT, RAB11FIP5, RAB13, RAB1B, RAB20, RAB24, RAB2A, RAB2B, RAB31, RAB3IL1, RAB4B, RAC1, RAC3, RAD1, RAD23A, RAD54B, RAF1, RALY, RAMP1, RANBP2, RANBP9, RAP1B, RAPGEF1, RAPGEF2, RAPGEF3, RARB, RARRES1, RASGRP3, RB1CC1, RBBP4, RBL1, RBM12B, RBM14, RBMS2, RBMX, RBMY1A1, RBPMS, RBSN, RCC2, RCN1, RDH11, RDH16, REEP5, REG3A, RELA, RELL1, RESP18, REXO1, RFC3, RFC4, RFC5, RFK, RFX3, RGL1, RGS1, RGS10, RGS20, RGS3, RHAG, RHNO1, RHOC, RHOD, RHOT2, RICTOR, RIGI, RIMS1, RIPK3, RIPK4, RNASE6, RNASEH2C, RNF10, RNF213, RNF217, RNF38, RPA2, RPA3, RPH3AL, RPIA, RPL10, RPL11, RPL15, RPL19, RPL22, RPL34, RPL36, RPL37, RPL3L, RPL5, RPL8, RPP21, RPS15A, RPS18, RPS26, RPS27A, RPS5, RPS6KA1, RPUSD4, RRP12, RRP15, RRP8, RTN1, RTN4RL1, RUBCNL, RUNDC1, RXRA, S100A16, S100A6, S100P, SAA2, SAC3D1, SACK1G, SAMHD1, SAR1A, SASH1, SASH3, SATB2, SC5D, SCD, SCGB1D2, SCP2, SDC1, SDC2, SDC4, SDCBP, SDHB, SDSL, SEC24D, SEC31A, SEC61A1, SEH1L, SELENOH, SELENOP, SELENOW, SEMA4B, SEPHS2, SERPINA6, SERPINB2, SERPINB4, SERPINB8, SERPINB9, SERPINE2, SERPINF1, SET, SETDB2, SF3A2, SF3B3, SFPQ, SFXN1, SFXN3, SGCA, SGK1, SGSM2, SH3BGR, SH3GL1, SH3YL1, SHANK2, SHQ1, SHROOM3, SIK3, SIM1, SIM2, SIRPA, SIRT3, SKA1, SKI, SKIC8, SKP1, SLBP, SLC11A1, SLC12A1, SLC14A1, SLC15A2, SLC16A3, SLC16A6, SLC17A6, SLC1A1, SLC22A9, SLC24A1, SLC25A20, SLC25A22, SLC25A30, SLC25A5, SLC25A53, SLC26A2, SLC26A3, SLC26A7, SLC27A2, SLC29A1, SLC2A8, SLC30A10, SLC39A10, SLC39A14, SLC43A3, SLC44A1, SLC4A7, SLC6A6, SLFN12, SMAD3, SMAD4, SMAD5, SMAD6, SMARCD3, SMC2, SMC4, SMCO4, SMG5, SMOC2, SMURF2, SNAP23, SNRPB, SNRPD1, SNRPG, SNTB1, SNU13, SNX10, SNX17, SOCS2, SOCS6, SOD2, SORBS3, SORD, SORT1, SOS1, SOS2, SOX17, SOX30, SOX4, SPANXC, SPARC, SPATA31E1, SPATA6, SPINT2, SPOCK2, SPON1, SPRYD3, SRC, SRCIN1, SREK1, SRP9, SRPRA, SRPX2, SRR, SRSF1, SRSF9, SS18L1, SSBP1, SSTR2, SSTR3, ST14, ST3GAL4, ST8SIA2, ST8SIA6, STAB1, STAC3, STAG1, STAMBPL1, STAT1, STAT4, STAT5A, STBD1, STC2, STEAP1, STEAP4, STK38L, STRAP, STS, STX4, STX7, SUB1, SUCLG2, SUGT1, SULF1, SULF2, SUPT4H1, SURF1, SURF2, SYCP3, SYK, SYNCRIP, SYNGR2, SYNGR3, SYNJ2, SYT11, SYVN1, TAF1C, TAF4, TAF5L, TAFA4, TAGLN2, TAL1, TAPBP, TAS2R38, TBC1D9, TBCA, TBL1X, TBL2, TCF7, TCF7L1, TCF7L2, TCIRG1, TERF2, TES, TEX10, TFAP4, TFCP2, TFDP1, TFF1, TFPI, TFPI2, TFRC, TGFB1, TGFB1I1, TGFB2, TGFBR3, TH, THBS1, THBS3, THBS4, THOP1, TIAM2, TIMP1, TIMP3, TIPIN, TK1, TKT, TLE2, TLE6, TLR3, TLX2, TM9SF4, TMC7, TMED10, TMEFF1, TMEM100, TMEM140, TMEM201, TMEM222, TMEM87A, TMEM97, TMPO, TMPRSS2, TMSB15B, TMTC2, TNF, TNFRSF10B, TNFRSF10C, TNFRSF11B, TNFRSF17, TNFRSF19, TNNI1, TNXB, TOM1L1, TOPBP1, TOX3, TP53, TP53BP2, TPBG, TPD52L1, TPSB2, TPT1, TRA, TRAF1, TRAF3IP3, TRAF6, TRAPPC13, TRAPPC4, TRIB3, TRIL, TRIM22, TRIM25, TRIM42, TRIM45, TSC22D3, TSHR, TSLP, TSN, TSPYL1, TSPYL4, TTF2, TTK, TTN, TUBA1A, TUBA1C, TUBA4A, TUBB, TUBB4A, TUBE1, TUFT1, TUT4, TXLNA, TXN, TXNIP, UBE2C, UBE2D1, UBE2D2, UBE2N, UBE2T, UBL3, UBR7, UBTD2, UBTF, UCHL3, UCK1, UFL1, UFM1, UGCG, UGGT2, UGT1A3, UGT2A1, UGT2B17, UGT2B28, UNC45A, UPB1, UPF3B, UQCRQ, URI1, USP1, USP18, USP35, USP49, USP8, UTP25, VAMP4, VAPA, VARS1, VAT1, VAV2, VDAC2, VEGFA, VGLL3, VLDLR, VNN2, VPREB3, VPS37B, VPS52, VTCN1, VWA5A, VWF, WASF3, WDR26, WEE1, WFDC3, WNT5B, WWP1, XAF1, XRCC5, XRCC6, YAE1, YWHAB, YWHAG, YWHAH, YWHAZ, YY1AP1, ZAP70, ZBED4, ZBTB18, ZBTB20, ZBTB43, ZC3H11A, ZDBF2, ZFP28, ZFP36L1, ZFP36L2, ZFPL1, ZHX1, ZKSCAN8, ZNF185, ZNF207, ZNF415, ZNF43, ZNF432, ZNF483, ZNF492, ZNF560, ZNF563, ZNF639, ZNF655, ZNF808, ZNF93, ZPBP2, ZSCAN9, ZWINT, ZYG11B
